Paper: PMC11018154
Gene lists read by software from the paper's tables and supplementary files (Rummagene). Names were converted to human gene symbols, whatever the organism studied; row order is not kept.

Column: medi-103-e37728-s001.xlsx-分类-Supplementary_Table_1_Degradome_related_genes_obtained_from_The_Mammalian_Degradome_Database
Genes (23): NRIP3, PGA3, BACE1, CTSD, SPPL3, DDI1, NAPSA, REN, SPPL2C, CTSE, DDI2, SPPL2A, NRIP2, PSEN1, SPPL2B, PGA4, PIP, PGC, PSEN2, HM13, ASPRV1, PGA5, BACE2

Column: medi-103-e37728-s001.xlsx-分类-Unnamed_1
Genes (164): CFLAR, OTUD3, USP44, UFSP1, USP24, CTSS, USP45, SENP6, USP14, MALT1, USP25, TNFAIP3, CAPN1, USP35, CASP12, OTUB1, USP8, USP1, SENP3, USP17L2, USP54, USP39, ZUP1, USP20, OTUD7B, CTSF, CASP3, ZRANB1, USP11, CAPN14, CTSK, USP37, CASP9, USP5, ATG4C, SENP2, CAPN11, CASP6, USP4, TINAGL1, CASP7, USP33, ADGB, PGPEP1, CASP2, CAPN7, ATG4D, OTUB2, DESI1, JOSD2, ATG4B, USP32, ATG4A, DESI2, CTSB, USP12, USP6, PGPEP1L, CAPN13, CAPN10, USP29, USP21, UCHL1, PARK7, CAPN9, SCRN1, PPAT, KHNYN, USP30, USP9X, DHH, USP22, USP2, CTSL, PIGK, USP46, OTUD7A, BLMH, SENP7, LGMN, USP9Y, OTUD1, USP7, SENP5, CASP8, JOSD1, CTSW, NYNRIN, USP28, CASP1, IHH, USP50, OTUD6B, OTUD6A, ESPL1, ZC3H12B, CYLD, USP49, ASAH1, CASP4, SENP1, UFSP2, CASP5, USP38, USP16, UCHL5, CASP14, USP19, CTSZ, CTSO, USP27X, USP36, USP3, USP42, CAPN15, TTC28, USP34, BAP1, USP10, CTSC, ATXN3, OTUD5, CAPN2, CAPN12, UCHL3, ZC3H12A, NSMF, ZC3H12C, SCRN2, USPL1, USP40, USP53, CAPN6, VCPIP1, CTSV, YOD1, GFPT1, USP15, CAPN3, CTSH, TINAG, OTUD4, USP26, USP47, USP13, USP18, USP31, CASP10, USP48, USP43, ALG13, ATXN3L, CAPN8, GGH, GFPT2, ZC3H12D, N4BP1, SHH, USP51, CAPN5, ECT2L, SCRN3, SENP8, PAN2

Column: medi-103-e37728-s001.xlsx-分类-Unnamed_2
Genes (191): ADAMTS12, MMP16, ADAMTS2, ADAMTS10, ADAM28, ACY3, LAP3, EIF3F, MMP20, DPYSL2, ADAM19, MMP28, MMP9, IDE, ATP23, ADAM15, TFRC, CPXM1, CPA1, CPXM2, ACE2, ADAMTS3, UQCRC1, PSMD7, ECEL1, ADAMTS8, DPEP2, MMP26, AEBP1, MIPEP, MMEL1, PSMD14, ADAM30, PRPF8, SUPT16H, ENPEP, CPE, COPS6, ERAP1, DPYS, MME, EIF3H, DPYSL5, LNPEP, MMP11, QPCTL, CPN1, ASTL, PAPPA2, ADAM21, ADAM29, CNDP2, MMP27, MMP1, CPQ, MEP1B, OSGEPL1, DPP3, ADAM2, DPYSL3, BMP1, MMP24, MMP7, NAALADL2, CPA3, ERAP2, MMP15, ECE2, TTR, CPA5, MPND, ECE1, TLL1, DPEP3, NAALADL1, MMP12, MMP13, ADAM7, QPCT, ADAMTS7, SPG7, STAMBPL1, ADAM11, CPZ, UQCRC2, FOLH1, ADAMTS6, AOPEP, SPRTN, KEL, ASPA, MMP2, TAF2, NAALAD2, METAP1, ACE, TFR2, ERMP1, MMP8, METAP1D, ADAMTS15, CNDP1, AGBL4, ADAM12, LTA4H, AFG3L2, OMA1, NPEPPS, MMP3, MEP1A, DNPEP, PA2G4, ADAM22, RNPEPL1, PEPD, TRHDE, NPEPL1, PMPCB, XPNPEP1, ADAM10, AGTPBP1, ADAMTS1, DPEP1, CPB2, ADAMTS18, XPNPEP3, CPO, AGBL3, ADAM32, BRCC3, ADAMTS17, PM20D2, PITRM1, ADAMTS4, LMLN, CPA6, THOP1, MMP25, AMZ2, CPM, CAD, RNPEP, OSGEP, ADAM18, METAP2, CPB1, CPA2, AMZ1, ADAMTS5, CPD, MMP23B, ADAM8, COPS5, MMP17, INPP5E, LVRN, MMP14, MMP21, AGBL5, MYSM1, ACY1, MMP19, ADAMTS19, NRDC, YME1L1, ADAMTS14, ADAMTS16, ADAMTS20, DPYSL4, NLN, ADAMTS13, CRMP1, XPNPEP2, MMP10, PAPPA, ADAM23, MBTPS2, ADAM9, ZMPSTE24, ADAMTS9, TLL2, PHEX, CPA4, ADAMDEC1, ANPEP, RCE1, AGBL2, ADAM20, STAMBP, ADAM17, ADAM33

Column: medi-103-e37728-s001.xlsx-分类-Unnamed_3
Genes (184): GZMM, CLPP, FAM111B, ABHD12, HABP2, ACR, PCSK1, PCSK2, PRSS23, PLG, TPP1, KLK3, PCSK6, FAP, DPP10, CFI, RHBDD2, TMPRSS12, HPR, RHBDF1, PROZ, PCSK4, PRSS2, MEST, PRSS1, DPP8, KLK12, TMPRSS9, HTRA4, PRSS48, PREP, PRSS27, PROC, PLAT, ABHD17B, CORIN, LTF, MASP2, HSP90B1, KLK10, PREPL, MBTPS1, PRCP, TMPRSS11D, MASP1, DPP6, TPP2, CELA2B, FURIN, CMA1, HTRA3, ABHD12B, SCPEP1, HPN, HTRA2, PRSS50, GZMA, CTRL, TMPRSS11A, LPA, HSP90AB1, TPSD1, PRTN3, F7, PLAU, LONP1, KLK14, RHBDD1, F11, C1RL, OVCH1, CELA1, C1S, FREM1, EPHX4, CELA2A, APEH, KLK5, HGF, CFB, PAMR1, PRSS53, CFD, KLK1, KLK7, C1R, CARD8, HTRA1, CTRC, F9, PRSS3, RHBDL2, PRSS55, TMPRSS11F, PRSS56, TPSG1, EPHX1, PARL, PIDD1, ABHD13, CTSA, PRSS54, GZMB, KLK11, TMPRSS11E, CPVL, HSP90AA1, F10, TMPRSS15, KLK8, RBP3, GZMK, CTSG, PCSK9, DERL1, NUP98, DPP9, SEC11C, OVCH2, TMPRSS13, KLKB1, TPSB2, TMPRSS4, TRAP1, MST1, C2, DERL2, KLK4, TMPRSS2, HGFAC, RHBDF2, RHBDL3, AZU1, PRSS33, TYSND1, TMPRSS7, LONP2, ABHD17C, TMPRSS3, IMMP2L, ABHD17A, CELA3B, ABHD5, DPP7, HP, DERL3, IMMP1L, PCSK5, PRSS38, KLK15, PRSS12, NLRP1, PRSS21, KLK9, CTRB1, RELN, KLK2, PRSS35, FAM111A, PRSS8, ELANE, SEC11A, GZMH, PRSS57, PRSS16, TMPRSS6, TPSAB1, LACTB, ST14, PRSS41, KLK6, PRSS22, TMPRSS11B, PRSS37, PRSS36, ABHD4, KLK13, F12, DPP4, TMPRSS5, PCSK7, F2, RHBDL1, CELA3A

Column: medi-103-e37728-s001.xlsx-分类-Unnamed_4
Genes (28): PSMB1, GGT1, LOC102724197, PSMB9, PSMB3, PSMA4, GGTLC1, TASP1, PSMB2, ASRGL1, PSMB7, PSMA7, GGTLC2, PSMB6, GGT6, PSMB5, AGA, PSMA8, PSMB11, PSMB10, PSMA6, PSMB8, GGT7, PSMA1, PSMA3, PSMA5, PSMB4, PSMA2
